Gene lists read by software from the paper's tables and supplementary files (Rummagene). Names were converted to human gene symbols, whatever the organism studied; row order is not kept.

Genes (5): FAM135B FARP1 PCDH15 CACNB4 CERS4
Column: bcr3475.nxml--Unnamed_2
Caption: after being treated with conventional chemotherapy. The Q-Q plot and lambda (λ) value (λ <**1**)  Summary of association results of the genome-wide association studyGeneCACNB4FAM135BPCDH15FARP1LOC100506974LASS4

Paper: PMC3978764
